Source: Rummagene, which extracts columns of genes from supplementary tables. Genes are given as human symbols even where the study used another organism, and not in the table's order.

Genes (19): ARHGEF25, BRPF1, CACNA2D2, CMSS1, FGF14, FUT1, GOLGB1, HAPLN3, L3MBTL3, MS4A1, MUC12, MYCBP2, NPAS4, PCDHGB2, PCDHGC3, PLEKHG4B, PUDP, PURA, TMPRSS9
Column: 13059_2025_3504_MOESM4_ESM.xlsx-Table_S10-Table_S10_Source_data_for_Fig_6

Genes (18): ARHGEF25, BRPF1, CACNA2D2, CMSS1, FGF14, GOLGB1, HAPLN3, L3MBTL3, MS4A1, MUC12, MYCBP2, NPAS4, PCDHGB2, PCDHGC3, PLEKHG4B, PUDP, PURA, TMPRSS9
Column: 13059_2025_3504_MOESM5_ESM.xlsx-Table_S28-Table_S28_Source_data_for_Fig_S20

Paper: PMC11853513
